Source: Rummagene, which extracts columns of genes from supplementary tables. Genes are given as human symbols even where the study used another organism, and not in the table's order.

Genes (49): VIM, RFX7, CRP, TUBB2A, STAB1, CFHR2, IMMT, CGGBP1, CALML5, GLRX, THRAP3, LDHA, HSPD1, MPHOSPH10, SHMT2, OGN, H2AC20, F7, SLC38A10, CKB, CUL1, IARS1, ALDH18A1, LSAMP, IPO4, RAD21, OLFM1, RPS15, CNTN1, HSP90AA1, CNTN3, RUVBL1, PI16, FLG, TNPO1, NCAM2, EEF1A2, STIP1, CD109, CD44, AOC3, IGFBP2, ATP5IF1, SETBP1, ITLN1, PIP4K2A, CUTA, SOD1, TYMS
Column: PHY2-12-e15939.nxml-TABLE_3-Protein_symbol

Paper: PMC10843903
